Source: Rummagene, which extracts columns of genes from supplementary tables. Genes are given as human symbols even where the study used another organism, and not in the table's order.

Genes (6): CD226, PVR, NECTIN2, NCAM1, CD8A, TIGIT
Column: ijms-25-08378.nxml-Table_2-Antigen

Paper: PMC11313567
